Paper: PMC5098077
Gene lists read by software from the paper's tables and supplementary files (Rummagene). Names were converted to human gene symbols, whatever the organism studied; row order is not kept.

Column: 2352614.f2.xls-Tabel_1-Unnamed_3; 2352614.f1.xls-Tabel_1-Unnamed_3
Caption: Supplement Table 1 showed 229 differently expressed genes between sham and model groups, 126 altered genes between model and WXKL groups. Supplement Table 2 showed all the 52 genes restored by WXKL. Supplement Table 3 showed 176 differently expressed genes between WXKL and captoril groups, 188 changed gene between WXKL and sham groups
Genes (204): ABCC3, ACCS, ADAMTSL1, ADPRH, AFF3, ALOX5AP, AMBRA1, ANKMY2, AOAH, AP1G2, APCS, APOBEC1, ARG1, ARHGAP28, ARMC2, ASB15, B3GAT2, BCAR3, BDKRB1, C1QA, C1QB, C1QC, C1S, C3, CAMK1D, CARD6, CCDC126, CCDC171, CCDC89, CCL2, CD1B, CD200R1, CD4, CD53, CD74, CD82, CHST1, CLEC4A, CLRN3, CNBD2, COL4A5, COL5A3, CRB1, CREB5, CRISPLD1, CRY1, CSN1S1, CX3CR1, CXCL8, CYP7A1, DCLK2, DNAI1, DNAJC5B, DOCK11, DOCK8, DYDC1, EGR4, EVI2A, EXOC3L1, FAABTP, FAAH2, FADS6, FAM168A, FANK1, FBXW12, FGF10, FGF12, FGG, FHDC1, FMN1, FPR1, FRRS1L, FYB1, GCNT7, GGH, GJA8, GLDC, GLIPR1, GNA15, GPR137C, GPR174, GPR183, GRIA2, GSTO2, HAPLN1, HDC, HEPACAM2, HIF3A, HNMT, HSPB6, ICAM5, IGDCC4, IL18, IL1R2, IRF5, ITGA4, ITGB3, ITIH3, JAML, KCNA2, KCNE2, KCNE3, KCNIP1, KCTD4, KIF5C, KYNU, LCP2, LITAF, LRP8, LRRC46, LYVE1, MAMDC2, MCUB, MEP1B, MFSD6, MIGA2, MLNR, MLXIP, MORN5, MRC1, MS4A3, MS4A4A, MSR1, MYB, MYO1A, MYOG, NAA40, NAALAD2, NAV3, NCF4, NEFM, NOL3, NT5E, ORC6, OTC, OTOA, OTUD6A, P2RY13, PALM2AKAP2, PIPOX, PKD1, PLA2G1B, PLA2G2C, PLA2G2D, PLP1, PRKCB, PSAT1, PTN, PTPRO, RASL12, RGS10, RHBDD1, RHBDL2, RNASE6, RUBCNL, SGPL1, SHISA2, SIPA1L3, SLA, SLC15A1, SLC16A12, SLC16A6, SLC17A8, SLC22A8, SLC2A3, SLC31A1, SLC35F3, SLC35G1, SLC38A6, SLC46A1, SLC5A10, SLN, SMTNL2, SNAP91, SPDL1, STAM, SULT2B1, SUSD6, SYK, SYTL2, TECPR2, THEMIS, THPO, TLR10, TLR2, TMA16, TMEM255A, TMEM37, TMEM88, TNFAIP8, TPRG1, TRAPPC3L, TRIM46, TRIM58, TSHZ2, TTC39C, VCAM1, VIP, VPS37B, VSIG4, WHRN, WNT10A, ZAP70, ZP1

Column: 2352614.f2.xls-Tabel_1-Unnamed_11; 2352614.f1.xls-Tabel_1-Unnamed_11
Genes (104): ABCB1, ACE, ACKR4, ADAMTSL3, ADGRF3, AMBRA1, ANGPTL7, ANKMY2, ARHGAP20, ARMC2, ATP10D, CATSPER4, CCDC171, CCDC54, CD53, CDH9, CLEC4A, CRB1, CRTAP, CRYM, CTSC, CX3CR1, DFFB, DKK2, EVI2A, F2, FAABTP, FAAH2, FAM169A, FBP1, FGF12, FHDC1, FPR1, FRRS1L, GGH, GPR137C, GPR63, HCLS1, HOXA2, ICAM5, IGDCC4, IGSF6, KCTD19, LMNB1, LY86, MLNR, MMP1, MRC1, MS4A4A, MSR1, MYB, MYOG, NT5DC3, NUDT4, NYNRIN, OTUD6A, P2RY13, PBLD, PHGDH, PIPOX, PLA2G1B, PLA2G2C, PLA2G2D, PLEKHG1, PLVAP, PRLR, PROSER1, PRRC2B, PSAT1, PTGER3, PTPRH, QPCT, RASGEF1B, RHBDD1, RHBDL2, RNF186, RSPO3, RYR1, SLC16A12, SLC16A6, SLC24A5, SLC35F3, SLC5A1, SLC5A2, SMAP2, SULT2B1, SUSD1, SYK, TACR3, TINAG, TMA16, TMEM212, TMEM231, TPRG1, TRIM46, TRMT1L, TSPAN6, TTC5, TTF2, TUBGCP5, UCN, VSIG4, WFDC2, WHRN

Column: 2352614.f2.xls-Table_2-Altered_genes_after_WXKL_treatment; 2352614.f1.xls-Table_2-Altered_genes_after_WXKL_treatment
Genes (29): AMBRA1, ANKMY2, ARMC2, CCDC171, CRB1, FAABTP, FAAH2, FGF12, FHDC1, FRRS1L, GPR137C, IGDCC4, MLNR, MYB, MYOG, OTUD6A, PIPOX, PLA2G1B, PLA2G2C, PLA2G2D, SLC16A12, SLC16A6, SLC35F3, SULT2B1, SYK, TMA16, TPRG1, TRIM46, WHRN

Column: 2352614.f2.xls-Table_2-Unnamed_2; 2352614.f1.xls-Table_2-Unnamed_2
Genes (14): CD53, CLEC4A, CX3CR1, EVI2A, FPR1, GGH, ICAM5, MRC1, MS4A4A, MSR1, P2RY13, RHBDD1, RHBDL2, VSIG4

Column: 2352614.f2.xls-Table_3-Unnamed_3
Genes (164): ABCC3, ACSL6, ACTL6B, ADGRF5, ALDH3A2, ALDOC, AMMECR1L, AP1G2, APOE, AQP8, ASAH1, B3GAT2, BCO2, BDKRB1, BEX4, BICC1, CA13, CA5B, CALML4, CAMP, CAPG, CAPN5, CAPS, CD180, CD4, CDNF, CFAP53, CHST1, CLMP, CLU, COL14A1, COL1A2, COL5A2, CRTAP, CTHRC1, CTTNBP2, CUL7, CXCL8, CYYR1, DGKH, DIAPH3, DNAI1, DPYSL3, DRAM1, DYDC1, ECM2, EEF1AKMT1, EGR1, EPYC, EZR, FAM107B, FAM171B, FAM229B, FAM25A, FBP1, FGF9, FLT4, FLVCR2, FMO1, FN1, GALM, GFRA1, GJA4, GPR174, GSTO2, HCRTR1, HGF, HIF3A, HP, HPSE, HS3ST1, HUS1B, IDNK, IGF1, IGFBP6, IL18, ITIH3, KAZALD1, KCNA10, KDELR3, KIF5C, MAMDC2, MDK, MELTF, MMD, MMP1, MPZL2, MS4A3, NAA25, NF1, NIPA1, NOSTRIN, NT5E, NTM, NUF2, NUSAP1, OGN, OSR1, OTUD3, P3H4, PALM2AKAP2, PAMR1, PGC, PHGDH, PKD2, PLLP, PLP1, PLVAP, PPP1R1C, PSAT1, PTGER2, PTGER3, PTPN13, PTPRD, PTPRR, RAB9B, RABIF, RFX7, RGCC, RMI2, ROBO1, RSPO3, SAXO4, SCN1A, SELL, SFXN1, SH3RF1, SHPK, SIPA1L3, SLC13A3, SLC1A5, SLC22A4, SLC24A2, SLC2A3, SLC35D2, SLC35G1, SLC4A7, SORL1, SPATS1, SSPN, STK32C, SULT2A1, SUSD6, TCEAL9, THBS1, TMEM138, TMEM18, TMEM231, TMTC3, TNFAIP6, TNR, TPM4, TRIB2, TRIM58, TRIM62, TSHZ2, TSPAN7, TTC39C, TTC5, VCAN, VIP, VWA2, WEE1, WNT10A

Column: 2352614.f2.xls-Table_3-Unnamed_11
Genes (151): ABCA1, ABCC9, ACSS3, ACTBL2, ADAMTS5, AMMECR1L, ANGPTL7, ANKDD1B, AP1G2, APOE, AQP8, AR, ARCN1, ATP1B2, BACH1, BAG4, BCO2, BICC1, BNC2, C1RL, CA13, CADM2, CD274, CDH17, CDKL2, CEP78, CHST1, CHTF8, CLU, COL4A6, COPA, CPEB3, CREB5, CRTAP, CXCR4, DENND2C, DKK2, DLEU7, DOCK8, ESM1, FAM25A, FAXC, FBN2, FGF12, FGF7, FGFR1OP2, FGL2, FLVCR2, FMO5, FMR1, FNBP4, FOXN4, GANAB, GGH, GJA4, GNPDA1, GOLGA3, GPD2, GPR174, HCRTR1, HGF, HLTF, HMGCS1, IAPP, IGF1, IGSF10, IL18, IMPACT, KCND2, KIF26B, KIF5C, LEF1, LMAN1, LRP11, LYVE1, MAP3K3, MAPKAPK2, MCHR2, MCTP1, MELTF, MFGE8, MIER1, MPZL2, MRC1, MS4A4A, MST1, N4BP2, NAT9, NCKAP5, NF1, NT5E, OSR1, OTUD3, PAFAH2, PAWR, PDE3B, PEA15, PHGDH, PHIP, PIEZO2, PLEKHG1, PLP1, PLSCR4, POC1B, POSTN, PRCP, PROM1, PRRC2B, PSAT1, PTN, PTPRJ, RAPGEF4, RARRES2, RASSF4, REEP3, REEP4, RHBDD1, RPRD1B, SENP2, SFXN1, SH3D19, SH3RF1, SLC1A5, SLC25A13, SLC3A1, SLC4A7, SMC3, SPECC1, STEAP2, TAF9B, TBC1D12, TENT5A, TET2, TFPI, TGFBR1, THEM4, THRAP3, TINAG, TMEM263, TNFSF13B, TRAPPC3, TRIM58, TSGA10, TUBGCP5, VAMP7, VAV3, VWA2, WASF2, WEE1, XKR4, ZNF366

Column: ECAM2016-2352614.nxml--Effect_on
Caption: genes was associated with cardiac ion channels. Some of these genes were listed in **Table 3**  Interesting genes associated with immunity and inflammation, neurohumoral system, angiogenesis, and apoptosisImmunity and inflammationCLEC4AICAM5CX3CR1MRC1LOC100349667FPR1RLA-DR-ALPHAMS4A4AMSR1HCLS1RLA-DMBLY86IGDCC4IGSF6Neurohumoral factorEDN1CRYMUCNAngiogenesisApoptosisTTC5
Genes (15): CLEC4A, CRYM, CX3CR1, EDN1, FPR1, HCLS1, ICAM5, IGDCC4, IGSF6, LY86, MRC1, MS4A4A, MSR1, TTC5, UCN
